Paper: PMC8603481
Gene lists read by software from the paper's tables and supplementary files (Rummagene). Names were converted to human gene symbols, whatever the organism studied; row order is not kept.

Column: 12915_2021_1165_MOESM16_ESM.xlsx-M_m_domesticus-Selective_sweep_genes_and_their_association_with_Mendelian_traits_obtained_from_Online_Mendelian_Inheritance_in_Man_database
Caption: in wild mouse genomes overlapped known disease-associated and disease-causal genes in humans (Additional file **16**)  Additional file 16: Table S6. Candidate selective sweep genes and their association with Mendelian and complex traits
Genes (84): ABCA4, ABCC9, ACVRL1, ASB10, ASCL1, ATF6, AUTS2, AXIN2, BICC1, C3, CACNA1C, CCDC174, CCDC28B, CCDC50, CDAN1, CEL, CEP112, CEP55, CHMP1A, CHN1, COL9A3, CRY1, CSNK1D, DCLRE1C, DEPDC5, DHDDS, DIAPH3, DNMT1, ECE1, EPAS1, EPHB2, ERBB4, ERCC4, GABBR2, GNAQ, GPR68, GREB1L, GUCY2C, HADHA, HADHB, HECW2, HOXC13, IFT81, IL12B, KMT2E, LARP7, LHCGR, LRRK2, MFN2, MYO9B, NACC1, NFIX, NPRL3, OXR1, PADI6, PCDH15, PDE3A, PDE4D, PIGU, PLA2G2A, PLA2G5, PLOD1, PNP, PRKDC, PRLR, RC3H1, RETN, RORA, SLC4A4, SLC5A5, SMAD6, SOX5, STRC, STXBP2, SYT2, TBCK, TENM3, TGFB2, THRB, TRMT1, TTBK2, UBR1, XYLT1, ZBTB20

Column: 12915_2021_1165_MOESM16_ESM.xlsx-M_m_castaneus-Selective_sweep_genes_and_their_association_with_Mendelian_traits_obtained_from_Online_Mendelian_Inheritance_in_Man_database
Genes (71): ADCY10, ADGRG6, ALG10B, ARMC5, ASXL2, ATP8B1, BRCA2, BRPF1, CCM2, CDK6, CEP78, COMT, CR2, DAB1, DHX30, DNAH11, DNAJC5, EFL1, EPHB2, ERCC8, FECH, FGF14, FLT4, GHRL, GNAQ, GNB1, GPC6, GREB1L, HIBCH, IGF1R, JAGN1, JAK2, KCNK9, KLHL3, LRP5, MAD1L1, MAGI2, MARCHF6, MET, MLH1, MNS1, NALCN, NIN, OGG1, PAX2, PCLO, PHKG2, PKHD1, PLAG1, PPP1R12A, PRKG1, PRLR, PRPF6, RERE, RPL11, RYR2, SCN11A, SEPTIN9, SIL1, SLC1A3, SLC25A13, SLC46A1, SPEF2, ST14, SUOX, TCF12, TRAPPC9, TRRAP, TXNRD2, VPS13B, WDR37

Column: 12915_2021_1165_MOESM16_ESM.xlsx-M_m_musculus-Selective_sweep_genes_and_their_association_with_Mendelian_traits_obtained_from_Online_Mendelian_Inheritance_in_Man_database
Genes (153): ACAN, ACTN1, ACTN4, ADAMTS2, AGBL1, AK1, AKAP9, ANK2, APP, ARID1B, ARSB, ATM, ATPAF2, AUTS2, BCKDHA, C7, CARD9, CASR, CCBE1, CD81, CHRNA3, CHRNA5, CIT, CLTC, CNTNAP2, COL11A1, COL4A1, CR2, CRB1, CRYGB, CSGALNACT1, CTNNA2, CTNNA3, CTRC, DCC, DMGDH, DNAAF4, DNAJB6, DPYD, DST, DTNA, DYM, DYSF, ELOVL5, EOGT, EPS8L3, ERLIN1, EXOSC3, EYA1, FAM111A, FBN2, FGF14, FKTN, FOXO1, FRAS1, FRZB, GAL, GHR, GLB1, GLDC, GNA11, GRID2, HERC2, HHAT, HMGA2, HNF4A, HR, HSD17B4, HTR2A, IL21R, IL2RA, JAK2, KCNB1, KCNV2, KMT2A, LINGO1, LIPT1, LITAF, LRP12, LRP5, MAGI2, MECOM, MFN2, MME, MS4A1, MSX1, MTHFS, MYO1E, MYO3A, MYORG, NALCN, NCF2, NF1, NFASC, NFKB2, NLGN1, NOTCH1, OCA2, OSTM1, OTOGL, PDGFRB, PEPD, PHIP, PHKB, PIEZO1, PIGB, PLA2G4A, PMPCA, PPIP5K2, PPP2R2B, PPT1, PRKAG2, PRKG1, PTGIS, RAB27A, RALGAPA1, RARA, RERE, ROBO2, RP1, RSPO2, RUNX2, RYR2, SCN4A, SERPINB7, SIAE, SLC18A2, SLC25A21, SLC38A8, SLC6A4, SMAD7, SNCAIP, SOS2, SPTB, SREBF1, ST3GAL3, STAT3, STIL, TBX20, TCF12, TECRL, TENM3, TNNI3K, TOR1AIP1, TRIM71, TSGA10, USP45, VANGL1, WDR11, WDR72, WIPI2, XPR1, ZBTB20

Column: 12915_2021_1165_MOESM16_ESM.xlsx-M_spretus-Selective_sweep_genes_and_their_association_with_Mendelian_traits_obtained_from_Online_Mendelian_Inheritance_in_Man_database
Genes (37): APTX, CACNB2, CDHR1, CPT1A, CWF19L1, ERLIN1, FANCA, FBN1, GAL, GLI2, GPR179, MBD5, MCM3AP, NAA15, NR1H4, NUP160, OGDH, OPA1, ORC4, PADI3, PADI4, PBX1, PKHD1, POMT1, PRKN, QRICH1, SCNN1B, SLC26A4, SMAD4, SORT1, SPARC, SPTLC2, STAG1, TGFBR2, TRAPPC9, TRIO, WNT10A
